Paper: PMC9899276 (part 1 of 2)
Source: Rummagene, which extracts columns of genes from supplementary tables. Genes are given as human symbols even where the study used another organism, and not in the table's order.

Column: 41467_2023_36132_MOESM4_ESM.xlsx-Fig_1d-f-Unnamed_12
Genes (1950): AAAS AAK1 AARS2 AASDHPPT AASS ABCB7 ABCD1 ABCD3 ABCE1 ABCF1 ABCF2 ABCF3 ACACA ACACB ACAD9 ACADSB ACBD3 ACBD5 ACLY ACOT7 ACOT8 ACOT9 ACP1 ACSL3 ACTA1 ACTB ACTG1 ACTL6A ACTR1A ACTR2 ACTR3 ADAM17 ADAR ADD1 ADRM1 AFDN AFG2A AFG2B AFG3L2 AFTPH AGFG1 AGK AGO2 AGPAT4 AGPS AGTPBP1 AHCTF1 AHCY AHCYL1 AHNAK AHSA1 AIFM1 AIMP1 AIMP2 AKAP1 AKAP11 AKAP12 AKAP8L AKAP9 AKT1 AKT2 ALDH18A1 ALDH1A2 ALDH1B1 ALDH1L2 ALDH2 ALDH3A2 ALG1 ALG13 AMOT AMOTL1 AMPD2 ANAPC1 ANAPC5 ANAPC7 ANGEL1 ANKFY1 ANKHD1 ANKLE2 ANKRD17 ANKRD28 ANO6 ANXA2 ANXA6 AP1B1 AP1M1 AP2A1 AP2A2 AP2B1 AP2M1 AP2S1 AP3B1 AP3D1 AP3M1 AP3S1 AP4B1 AP4E1 AP4M1 APBB1 APBB2 API5 APLP2 APOBEC3C APP APPL1 APRT AQR ARAF ARF1 ARF4 ARF5 ARF6 ARFGAP1 ARFGAP2 ARFGAP3 ARFGEF1 ARFIP2 ARGLU1 ARHGAP1 ARHGAP17 ARHGAP35 ARHGEF39 ARL1 ARL2 ARL3 ARL6IP5 ARMC6 ARPC2 ARPC4 ASCC1 ASCC2 ASCC3 ASMTL ASNS ASNSD1 ASPM ASS1 ATAD1 ATAD3A ATAD3B ATF6 ATF6B ATG2A ATG2B ATG3 ATIC ATL1 ATL2 ATL3 ATM ATP13A1 ATP1A1 ATP2A2 ATP2B1 ATP2B4 ATP2C1 ATP5F1A ATP5F1B ATP5F1C ATP5MF-PTCD1 ATP5MG ATP5PB ATP5PO ATP6AP1 ATP6AP2 ATP6V0A1 ATP6V0A2 ATP6V1A ATP6V1C1 ATP6V1H ATR ATXN10 ATXN2L AUP1 AURKA AZI2 BABAM2 BAG2 BAZ1A BAZ1B BCAP31 BCAS2 BCAS3 BCCIP BCKDK BCR BET1L BICD1 BICD2 BIRC6 BLM BLTP3B BLVRA BLZF1 BNIP1 BOP1 BORA BPHL BRAF BRCA2 BRIP1 BSDC1 BTBD3 BUB1 BUB1B BUB3 BZW1 C19orf25 C1QBP C1orf35 C9orf72 CACYBP CAD CAMK2D CAMK2G CAMLG CAMSAP1 CAND1 CAND2 CANX CAPZA1 CAPZA2 CAPZB CBS CC2D1A CCAR2 CCDC138 CCDC47 CCDC50 CCNB1 CCP110 CCT2 CCT3 CCT4 CCT5 CCT6A CCT7 CCT8 CCZ1 CD2AP CDC123 CDC20 CDC37 CDC45 CDCA3 CDK1 CDK11B CDK13 CDK2 CDK5 CDK5RAP2 CDK5RAP3 CDK6 CDK9 CDKAL1 CDKN2A CEBPZ CEMIP2 CENPE CEP152 CEP170 CEP350 CEP78 CEP85 CFL1 CHD1L CHD4 CHEK1 CHMP2B CHMP4B CHMP7 CHORDC1 CHP1 CHUK CIAO1 CIAO2B CISD2 CKAP2 CKAP4 CKAP5 CKB CLASP1 CLASP2 CLCC1 CLEC16A CLINT1 CLK3 CLMN CLPP CLPTM1L CLPX CLTC CLUH CMPK1 CMTR1 CNDP2 CNN2 CNN3 CNNM3 CNOT1 CNOT10 CNOT12 CNOT9 CNP COBLL1 COG1 COG2 COG3 COG4 COMMD3 COPA COPB1 COPB2 COPE COPG1 COPG2 COPS2 COQ5 COQ8A CORO1C CORO7 COTL1 COXFA4 CPD CPS1 CPSF2 CPSF3 CPSF7 CRCP CRNKL1 CRTAP CRYBG3 CSDE1 CSE1L CSK CSNK1A1 CSNK1D CSNK1E CSNK2A2 CTBP2 CTNND1 CTPS1 CTPS2 CTTN CTU2 CUL1 CUL2 CUL4A CUL4B CUL5 CUX1 CYFIP1 CYLD CYP51A1 DARS1 DARS2 DAZAP1 DBN1 DBNL DBT DCAF7 DCAKD DCD DCP1A DCP1B DCP2 DCTN1 DCTN2 DDHD1 DDOST DDRGK1 DDX1 DDX11 DDX17 DDX18 DDX19A DDX20 DDX21 DDX24 DDX27 DDX31 DDX39A DDX39B DDX41 DDX46 DDX47 DDX5 DDX50 DDX52 DDX54 DDX55 DDX56 DEGS1 DENND4C DENND5B DENND6A DEPDC7 DERL1 DGKE DHCR24 DHCR7 DHFR DHRS7B DHX15 DHX30 DHX34 DHX36 DHX37 DHX40 DHX57 DHX9 DIAPH3 DIMT1 DIS3 DLAT DLD DMXL1 DMXL2 DNAAF5 DNAJA1 DNAJA2 DNAJA3 DNAJC1 DNAJC10 DNAJC11 DNAJC13 DNAJC16 DNAJC7 DNM1L DNM2 DNM3 DOCK6 DOCK7 DOP1B DPCD DPM1 DPYSL2 DPYSL3 DRG1 DRG2 DROSHA DSC1 DSC2 DSC3 DSG1 DSG2 DSP DST DSTN DTYMK DUSP11 DUSP9 DVL2 DVL3 DYNC1H1 DYNC1LI1 DYNC1LI2 DYNC2H1 DYNLL1 DYNLL2 DYNLT1 EARS2 ECD ECE1 ECHDC1 ECI2 ECPAS EDC3 EDC4 EEF1A2 EEF1G EEF2 EEFSEC EFTUD2 EGLN1 EHBP1 EHD1 EHD4 EI24 EIF2AK2 EIF2AK3 EIF2B1 EIF2B2 EIF2B3 EIF2B4 EIF2B5 EIF2D EIF2S1 EIF2S2 EIF2S3 EIF3A EIF3B EIF3C EIF3D EIF3E EIF3F EIF3G EIF3I EIF3M EIF4A1 EIF4A3 EIF4B EIF4E EIF4E2 EIF4G1 EIF4G2 EIF5 EIF5B ELAVL1 ELMO2 ELOB ELP1 EMC1 EMC2 EMC3 EMC7 EMC8 EMD EMILIN3 ENO1 EPB41 EPB41L2 EPN2 EPPK1 EPRS1 EPS15 EPS15L1 ERAL1 ERCC2 ERCC6L ERLIN1 ERLIN2 ESYT1 ESYT2 ETF1 ETFA EXOC2 EXOC3 EXOC4 EXOC6 EXOSC10 EZR FADS1 FADS2 FAF2 FAM114A2 FAM117B FAM120A FAM135A FANCI FAR1 FARSA FARSB FASN FASTKD2 FASTKD4 FASTKD5 FBL FBXO22 FBXO7 FDPS FDXR FEN1 FER FERMT2 FH FHL1 FKBP15 FKBP4 FKBP7 FKBP8 FLAD1 FLII FLNA FLNB FLNC FLOT1 FMC1 FMR1 FNDC3A FOCAD FSCN1 FTSJ3 FUBP3 FUCA2 FXR1 FXR2 G3BP1 G3BP2 G6PD GAK GALK1 GANAB GAPDH GAPVD1 GART GBF1 GCAT GCC1 GCC2 GCDH GCLM GCN1 GEMIN2 GEMIN4 GEMIN5 GEMIN8 GEN1 GFM1 GFPT1 GFPT2 GGA1 GGA2 GGA3 GGCX GIGYF2 GJA1 GK GLG1 GLMN GLO1 GLS GLUD1 GLUL GMDS GMPPA GMPS GNA13 GNAS GNB2 GNE GNL1 GNL2 GNL3 GNL3L GOLGA2 GOLGA3 GOLGA4 GOLGA5 GOLGB1 GOPC GORAB GORASP2 GOSR1 GOSR2 GPAT3 GPAT4 GPATCH1 GPHRB GPR180 GPR50 GPRASP1 GPRASP2 GPSM1 GRAMD1A GRB2 GRK2 GRWD1 GSK3A GSK3B GSN GSPT1 GSTK1 GTF2H2C GTF2I GTF3C1 GTF3C2 GTF3C3 GTF3C4 GTF3C5 GTPBP1 GTPBP4 GTPBP6 GTPBP8 GUF1 GYG1 H1-3 H2AC18 H2BC3 H3-3A H3C14 H4C9 HACD3 HACL2 HADHA HADHB HAT1 HAUS3 HAUS6 HAX1 HBB HBS1L HCFC1 HDAC1 HDAC2 HDHD5 HDLBP HEATR1 HEATR3 HEATR5A HELLS HGS HIP1R HK1 HK2 HLCS HLTF HMGCR HMMR HMOX2 HNRNPA0 HNRNPA1 HNRNPA2B1 HNRNPA3 HNRNPC HNRNPD HNRNPF HNRNPH1 HNRNPH2 HNRNPH3 HNRNPK HNRNPL HNRNPM HNRNPR HNRNPU HOMER1 HOOK1 HOOK2 HOOK3 HP1BP3 HPF1 HPRT1 HPS5 HS1BP3 HSD17B10 HSD17B11 HSD17B12 HSD17B4 HSDL1 HSDL2 HSP90AA1 HSP90AB1 HSP90B1 HSPA12A HSPA5 HSPA6 HSPA8 HSPA9 HSPB1 HSPD1 HSPH1 HTT HUS1 HUWE1 HYOU1 IARS1 IARS2 IDH2 IDH3B IDH3G IDI1 IFI16 IFIT5 IFNGR1 IFT172 IGBP1 IGF2BP1 IGF2BP2 IGF2BP3 IGF2R IGHMBP2 IGSF3 IKBKB IKBKG ILF2 ILKAP IMMT IMPDH2 INA INF2 INPP5B INTS7 IP6K1 IPO11 IPO4 IPO5 IPO7 IPO8 IPO9 IQGAP1 IQGAP3 IRAK1 IRS4 ITCH ITGB1 ITM2B ITM2C ITPA ITPR1 ITPR2 ITPR3 ITSN1 ITSN2 JMY JPH1 JPT1 JPT2 JUP KANK1 KATNA1 KCTD10 KCTD13 KDELR1 KEAP1 KIAA0319L KIAA1671 KIDINS220 KIF11 KIF14 KIF15 KIF16B KIF22 KIF23 KIF2A KIF4A KIF5B KLHL13 KNL1 KPNA1 KPNA2 KPNA6 KPNB1 KPRP KRT1 KRT10 KRT14 KRT16 KRT17 KRT18 KRT2 KRT5 KRT6B KRT77 KRT8 KRT9 KTN1 LAMTOR1 LARP1 LARP4 LARP4B LARS1 LARS2 LAS1L LASP1 LATS1 LBR LCK LCLAT1 LDHA LDHB LEMD3 LIG3 LIMD1 LMAN1 LMF2 LMNA LMNB1 LMNB2 LNPK LONP1 LPCAT1 LRATD2 LRBA LRCH2 LRIG2 LRIG3 LRP1 LRP5 LRP6 LRPPRC LRRC40 LRRC59 LSG1 LTAP1 LTN1 LTV1 LUC7L3 LYPLA2 LZIC MACO1 MAD2L1 MADD MAGED1 MAGED2 MAGT1 MAIP1 MAP1B MAP2K1 MAP2K2 MAP2K3 MAP2K4 MAP2K7 MAP3K7 MAP4K4 MAP7D3 MAPK14 MAPKAPK2 MAPRE1 MAPRE2 MARCKS MARCKSL1 MARK2 MASTL MAT2A MB21D2 MBOAT7 MBTPS1 MCAM MCCC1 MCCC2 MCM2 MCM3 MCM3AP MCM4 MCM5 MCM6 MCM7 MCMBP MCU MDN1 MELK MFN2 MIA3 MIB1 MICAL2 MICAL3 MICOS13 MID1 MIF MINK1 MIS18A MKI67 MKS1 MLF2 MMS19 MOB1B MOCS3 MON2 MOSPD2 MPP1 MPRIP MPST MRE11 MRI1 MRPL10 MRPL13 MRPL14 MRPL15 MRPL16 MRPL23 MRPL24 MRPL37 MRPL38 MRPL47 MRPS11 MRPS12 MRPS15 MRPS16 MRPS2 MRPS22 MRPS27 MRPS34 MRPS5 MRPS9 MRTO4 MSH2 MSH3 MSH6 MSI1 MSTO1 MT-CO2 MTA3 MTDH MTFP1 MTG1 MTHFD1L MTMR1 MTOR MTPAP MTR MTREX MTX1 MXRA8 MYBBP1A MYCBP2 MYH10 MYH9 MYL12A MYL6 MYL6B MYO19 MYO1B MYO1C MYO1D MYO1E MYO1F MYO5A MYO6 N4BP1 N4BP2 NAA10 NAA15 NAA40 NAE1 NAMPT NAP1L1 NAP1L4 NARS2 NAT10 NBAS NBEAL1 NBR1 NCAPD2 NCAPD3 NCAPG NCAPG2 NCAPH NCK1 NCLN NCOA4 NCOA7 NDC1 NDFIP1 NDRG1 NDRG3 NDUFA13 NDUFA6 NDUFA9 NDUFB4 NDUFS1 NDUFS2 NDUFS3 NDUFS7 NDUFV1 NECTIN2 NEFH NEFL NEFM NEK1 NEK7 NEK9 NEMP1 NEO1 NETO2 NGLY1 NIPBL NKAP NKRF NMD3 NMT1 NNT NOA1 NOC2L NOC3L NOL11 NOL6 NOL9 NOM1 NONO NOP2 NOP56 NOP58 NOSIP NOTCH1 NOTCH2 NOTCH3 NPC1 NPEPPS NPM1 NR2F1 NR3C1 NRBF2 NSDHL NSF NSUN2 NSUN4 NT5DC2 NTPCR NUB1 NUBP2 NUCLEOLIN NUDC NUDT11 NUDT4 NUMA1 NUMB NUP107 NUP133 NUP153 NUP155 NUP160 NUP188 NUP205 NUP214 NUP35 NUP42 NUP50 NUP54 NUP62 NUP85 NUP88 NUP93 NUP98 NUS1 NXF1 OAT OBI1 OCRL OGA OPA1 ORC3 ORC4 ORC5 OSBP OSBPL11 OSBPL3 OSBPL6 OSBPL8 OSBPL9 OSGEP OXA1L OXR1 OXSR1 P4HB PABPC1 PABPC4 PAICS PAK2 PAK4 PALD1 PANK4 PAPOLG PARD3 PARK7 PARP1 PARP2 PATL1 PAXIP1 PC PCBP1 PCBP2 PCCA PCDH10 PCDH7 PCDH9 PCID2 PCK2 PCNA PCNT PDAP1 PDCD11 PDCD5 PDCD6 PDCD6IP PDE3B PDHA1 PDHB PDIA6 PDLIM1 PDLIM5 PDLIM7 PDPK1 PDS5A PDS5B PDXDC1 PDZD8 PELO PES1 PEX1 PEX5 PFAS PFDN2 PFKL PFKM PFKP PFN1 PGAM2 PGAM5 PGD PGM3 PGRMC1 PHAF1 PHB1 PHB2 PHGDH PI4KA PI4KB PICALM PIGA PIGK PIGT PIGU PIH1D1 PIK3C2A PIK3R4 PIKFYVE PKM PKMYT1 PKN1 PKN2 PKP2 PLAA PLEC PLEKHA5 PLEKHA8 PLK1 PLOD1 PLPP6 PLXNA1 PLXNB2 PMS1 PMVK PNO1 POLA1 POLD1 POLD2 POLD3 POLDIP2 POLE POLR1B POLR1C POLR2A POLR2B POLR2H POLR2L POLR3E POLRMT POM121 POR PPAN-P2RY11 PPFIA1 PPIA PPM1F PPM1G PPME1 PPP1CB PPP1CC PPP1R12A PPP2R1A PPP2R2A PPP2R5D PPP6C PPP6R3 PRAF2 PRDX1 PRDX2 PRDX3 PRDX6 PREB PRIM1 PRKAA1 PRKAA2 PRKAB1 PRKACA PRKAG1 PRKAR2A PRKAR2B PRKCD PRKD3 PRKDC PRKRA PRMT3 PRPF19 PRPF3 PRPF31 PRPF4 PRPF6 PRPF8 PRPS1 PRPS2 PRPSAP1 PRPSAP2 PRRC1 PRRC2C PRUNE1 PSAT1 PSMA1 PSMA3 PSMA4 PSMA5 PSMB1 PSMC1 PSMC2 PSMC3 PSMC4 PSMC5 PSMC6 PSMD12 PSMD13 PSMD14 PSMD2 PSMD3 PSMD4 PSMD6 PSMD7 PSMD8 PSME3 PSMG1 PSPC1 PTBP3 PTGES3 PTPN1 PTPN11 PTPN12 PTPN2 PTPN23 PTPRF PURA PUS1 PYCR1 PYCR2 PYCR3 PYGB PYGL QNG1 QRICH1 QTRT2 RAB10 RAB11B RAB11FIP2 RAB13 RAB14 RAB18 RAB1A RAB1B RAB21 RAB28 RAB29 RAB32 RAB3C RAB3GAP1 RAB3GAP2 RAB5A RAB5B RAB5C RAB6B RAB7A RAB8A RAB9A RABEP1 RABGAP1 RABGAP1L RABGEF1 RABL3 RABL6 RACK1 RAD50 RAE1 RAF1 RAI14 RANBP1 RANBP2 RANBP6 RANGAP1 RAPGEF6 RARS1 RARS2 RBBP7 RBM14 RBM15 RBM15B RBM25 RBM28 RBM39 RCC1 RCC2 RDH11 RDX REEP4 REEP5 REEP6 RELCH REPS1 RER1 RETSAT RFC1 RFC2 RFC3 RFC5 RGPD8 RHBDD3 RHEB RIC1 RIF1 RING1 RINT1 RIOK2 RIPK1 RNASEL RNF121 RNF2 RO60 ROCK2 RP9 RPA1 RPA2 RPAP3 RPL10 RPL10A RPL11 RPL12 RPL13 RPL13A RPL14 RPL15 RPL17 RPL18 RPL18A RPL19 RPL21 RPL22 RPL23 RPL23A RPL24 RPL26 RPL27 RPL27A RPL28 RPL3 RPL34 RPL35A RPL36A RPL36AL RPL38 RPL4 RPL5 RPL6 RPL7 RPL7A RPL7L1 RPL8 RPL9 RPLP0 RPLP2 RPN1 RPN2 RPP30 RPRD1B RPS10 RPS11 RPS12 RPS13 RPS14 RPS15A RPS16 RPS17 RPS18 RPS2 RPS20 RPS23 RPS24 RPS26 RPS27 RPS27A RPS28 RPS3 RPS3A RPS4X RPS5 RPS6 RPS6KA1 RPS6KA3 RPS6KB1 RPS7 RPS8 RPS9 RRBP1 RRM1 RRM2 RRP12 RSL1D1 RTCB RTN3 RTN4 RTRAF RUFY1 RUVBL1 RUVBL2 SACK1B SACK1D SACS SAMM50 SAR1A SAR1B SASS6 SAV1 SBF1 SBNO1 SBSN SCAMP1 SCAMP3 SCD SCFD1 SCFD2 SCML2 SCRIB SCYL1 SCYL2 SCYL3 SDHA SEC11A SEC13 SEC16A SEC22B SEC23A SEC23B SEC23IP SEC24A SEC24B SEC24C SEC61A2 SEC63 SEMA4C SENP1 SENP2 SENP3 SERBP1 SERPINB6 SERPINH1 SF1 SF3A3 SF3B1 SF3B3 SF3B5 SF3B6 SFPQ SFXN1 SFXN2 SFXN4 SGPL1 SH3GL1 SH3PXD2B SHC1 SHMT2 SHPK SHTN1 SKA3 SKIC2 SKIC3 SLC12A2 SLC12A4 SLC16A1 SLC1A5 SLC25A1 SLC25A10 SLC25A11 SLC25A12 SLC25A13 SLC25A19 SLC25A22 SLC25A3 SLC25A4 SLC25A5 SLC25A6 SLC27A4 SLC2A1 SLC30A5 SLC30A6 SLC35B2 SLC35E1 SLC39A14 SLC3A2 SLC4A2 SLC4A7 SLC6A15 SLITRK5 SLK SLMAP SMAP1 SMAP2 SMARCA1 SMARCA5 SMARCAD1 SMARCC1 SMC1A SMC2 SMC3 SMC4 SMCR8 SMG7 SMN1 SMPD4 SNAP23 SNAP29 SNAP47 SNCA SND1 SNRNP200 SNRNP70 SNRPA1 SNRPB SNRPD1 SNRPD2 SNRPD3 SNTB2 SNX1 SNX17 SNX19 SNX2 SNX3 SNX6 SNX9 SOAT1 SON SPAG5 SPAG9 SPART SPATA2 SPCS3 SPDL1 SPNS1 SPTAN1 SPTLC1 SQSTM1 SRBD1 SREBF2 SREK1IP1 SRM SRP54 SRP68 SRP72 SRP9 SRPRA SRPRB SRRT SRSF3 SRSF5 SRSF6 SSR3 SSR4 SSRP1 STAG2 STAM STAMBPL1 STAT1 STAT3 STBD1 STEAP3 STEEP1 STIM1 STIM2 STING1 STK3 STK39 STK4 STMN1 STOM STOML2 STRAP STRIP1 STT3A STT3B STX18 STX5 STX6 STX8 STXBP2 STXBP3 SUCLA2 SUCLG1 SUCO SUGP2 SULT1A1 SUMO2 SUN1 SUN2 SURF4 SYAP1 SYNCRIP SYNE1 SYNE2 SYNE3 SYNJ2 SYNRG SYTL4 TAB1 TACC1 TAGLN2 TAMM41 TANC1 TANK TAPT1 TARBP1 TARDBP TARS1 TARS2 TASOR TBC1D15 TBC1D22A TBC1D22B TBC1D23 TBC1D4 TBC1D8B TBC1D9B TBCE TBK1 TBL2 TBL3 TCAF1 TCP1 TDP2 TECR TELO2 TENM3 TES TEX10 TEX2 TEX264 TFB1M TFB2M TFCP2 TFRC THEM6 THOC2 THUMPD3 TIMM23 TIMM44 TIMM50 TIPRL TJP1 TKT TLN1 TM9SF3 TMED10 TMED8 TMEM126A TMEM131 TMEM131L TMEM132A TMEM201 TMEM209 TMEM214 TMEM263 TMEM33 TMEM38B TMF1 TMOD3 TMPO TMT1A TMTC3 TMX1 TNFAIP3 TNPO1 TNPO2 TNRC6A TNRC6B TOE1 TOMM22 TOMM40 TOP1 TOR1AIP1 TOR1AIP2 TP53 TPM3 TPR TPX2 TRABD TRAP1 TRAPPC8 TRIM25 TRIM26 TRIM27 TRIP11 TRIP12 TRIP13 TRIP4 TRIP6 TRMT10C TRMT1L TRMT2A TRMT5 TRMU TRPM7 TRRAP TSC1 TSC2 TSEN34 TSFM TSG101 TSPYL1 TSTD2 TTC1 TTC13 TTC17 TTC27 TTC28 TTF2 TTK TTLL12 TUBA1B TUBA1C TUBA4A TUBA8 TUBB TUBB2A TUBB2B TUBB3 TUBB4A TUBB4B TUBB6 TUBG1 TUBGCP2 TUBGCP3 TUFM TUT7 TWF2 TXN TYW1 TYW3 UBA1 UBAC2 UBAP1 UBAP2 UBAP2L UBE2D3 UBE2G2 UBE2I UBE2M UBE2N UBE2O UBE2S UBE3C UBE4A UBE4B UBL5 UBLCP1 UBR4 UBXN1 UBXN4 UCK2 UFL1 UGDH UMPS UNC45A UNC5B UPF1 UPF2 UQCRC1 UQCRC2 UQCRFS1 URB1 URB2 USE1 USO1 USP10 USP14 USP15 USP24 USP32 USP33 USP5 USP7 USP9X UTP18 UTP20 UTP6 VAMP7 VANGL2 VAPA VAPB VARS1 VBP1 VCP VDAC1 VDAC2 VDAC3 VEZT VIM VKORC1L1 VMA22 VPS13A VPS13B VPS13C VPS13D VPS16 VPS28 VPS33B VPS35 VPS37A VPS45 VPS4A VPS4B VPS52 VRK1 VRK2 WARS1 WASHC2A WASL WDR18 WDR3 WDR36 WDR41 WDR44 WDR59 WDR6 WDR75 WDR77 WDR91 WIPI2 WNK1 WRNIP1 WWOX WWP2 XAB2 XIAP XPO1 XPO5 XPOT XPR1 XRCC5 XRCC6 XRN1 XRN2 YAP1 YARS1 YARS2 YIPF5 YKT6 YTHDC1 YTHDC2 YTHDF1 YTHDF2 YWHAB YWHAE YWHAG YWHAQ YWHAZ ZC3HAV1 ZCCHC17 ZDHHC17 ZFPL1 ZFYVE16 ZMYM4 ZNF281 ZNF326 ZNF622 ZNG1A ZW10 ZYX ZZEF1

Column: 41467_2023_36132_MOESM4_ESM.xlsx-Fig_1d-f-Unnamed_15
Genes (2046): AAAS AAK1 AAR2 AARS2 AASDHPPT AASS ABCB7 ABCD1 ABCD3 ABCE1 ABCF1 ABCF2 ABCF3 ABHD16A ACACA ACACB ACAD9 ACADSB ACBD3 ACBD5 ACLY ACOT7 ACOT8 ACOT9 ACP1 ACSL3 ACTA1 ACTB ACTG1 ACTL6A ACTR1A ACTR2 ACTR3 ADAM17 ADAR ADD1 ADRM1 AFDN AFG2A AFG2B AFG3L2 AFTPH AGFG1 AGK AGO2 AGPAT4 AGPS AGTPBP1 AHCTF1 AHCY AHCYL1 AHNAK AHSA1 AIFM1 AIMP1 AIMP2 AKAP1 AKAP11 AKAP12 AKAP8L AKAP9 AKT1 AKT2 ALDH18A1 ALDH1A2 ALDH1B1 ALDH1L2 ALDH2 ALDH3A2 ALDH7A1 ALG1 ALG13 ALMS1 AMOT AMOTL1 AMPD2 ANAPC1 ANAPC5 ANAPC7 ANGEL1 ANKFY1 ANKHD1 ANKLE2 ANKRD17 ANKRD28 ANO6 ANXA2 ANXA6 AP1B1 AP1M1 AP2A1 AP2A2 AP2B1 AP2M1 AP2S1 AP3B1 AP3D1 AP3M1 AP3S1 AP4B1 AP4E1 AP4M1 APBB1 APBB2 API5 APLP2 APOBEC3C APP APPL1 APRT AQR ARAF ARCN1 ARF1 ARF4 ARF5 ARF6 ARFGAP1 ARFGAP2 ARFGAP3 ARFGEF1 ARFIP2 ARGLU1 ARHGAP1 ARHGAP17 ARHGAP35 ARHGEF1 ARHGEF2 ARHGEF39 ARL1 ARL15 ARL2 ARL3 ARL6IP5 ARMC6 ARPC2 ARPC4 ASCC1 ASCC2 ASCC3 ASMTL ASNS ASNSD1 ASPM ASS1 ATAD1 ATAD3A ATAD3B ATF6 ATF6B ATG2A ATG2B ATG3 ATIC ATL1 ATL2 ATL3 ATM ATP13A1 ATP1A1 ATP2A2 ATP2B1 ATP2B4 ATP2C1 ATP5F1A ATP5F1B ATP5F1C ATP5MF-PTCD1 ATP5MG ATP5PB ATP5PO ATP6AP1 ATP6AP2 ATP6V0A1 ATP6V0A2 ATP6V0D1 ATP6V1A ATP6V1C1 ATP6V1H ATR ATXN10 ATXN2L AUP1 AURKA AZI2 BABAM2 BAG2 BAZ1A BAZ1B BCAP31 BCAS2 BCAS3 BCCIP BCKDK BCR BET1L BICD1 BICD2 BIRC6 BLM BLTP3B BLVRA BLZF1 BNIP1 BOP1 BORA BPHL BRAF BRCA2 BRCC3 BRIP1 BSDC1 BTAF1 BTBD3 BUB1 BUB1B BUB3 BZW1 C19orf25 C1QBP C1orf35 C9orf72 CACYBP CAD CALM2 CAMK2D CAMK2G CAMLG CAMSAP1 CAND1 CAND2 CANX CAPZA1 CAPZA2 CAPZB CBS CC2D1A CCAR2 CCDC138 CCDC47 CCDC50 CCNB1 CCP110 CCT2 CCT3 CCT4 CCT5 CCT6A CCT7 CCT8 CCZ1B CD2AP CDC123 CDC20 CDC37 CDC45 CDCA3 CDK1 CDK11B CDK13 CDK2 CDK5 CDK5RAP2 CDK5RAP3 CDK6 CDK9 CDKAL1 CDKN2A CEBPZ CEMIP2 CENPE CEP152 CEP170 CEP350 CEP78 CEP85 CFL1 CHD1L CHD4 CHEK1 CHERP CHMP2B CHMP4B CHMP7 CHORDC1 CHP1 CHTF18 CHUK CIAO1 CIAO2B CIP2A CISD2 CKAP2 CKAP4 CKAP5 CKB CLASP1 CLASP2 CLCC1 CLCN7 CLEC16A CLINT1 CLK3 CLMN CLPP CLPTM1L CLPX CLTC CLUH CMPK1 CMTR1 CNDP2 CNN2 CNN3 CNNM3 CNOT1 CNOT10 CNOT12 CNOT9 CNP COBLL1 COG1 COG2 COG3 COG4 COMMD3 COPA COPB1 COPB2 COPE COPG1 COPG2 COPS2 COPZ1 COQ5 COQ8A CORO1C CORO7 COTL1 COXFA4 CPD CPS1 CPSF2 CPSF3 CPSF7 CRCP CRNKL1 CRTAP CRYBG3 CSDE1 CSE1L CSK CSNK1A1 CSNK1D CSNK1E CSNK2A1 CSNK2A2 CTBP2 CTNND1 CTPS1 CTPS2 CTTN CTU2 CUL1 CUL2 CUL4A CUL4B CUL5 CUX1 CYFIP1 CYLD CYP51A1 DARS1 DARS2 DAZAP1 DBN1 DBNL DBT DCAF7 DCAKD DCD DCP1A DCP1B DCP2 DCTN1 DCTN2 DDHD1 DDOST DDRGK1 DDT DDX1 DDX11 DDX17 DDX18 DDX19A DDX20 DDX21 DDX24 DDX27 DDX31 DDX39A DDX39B DDX3X DDX41 DDX46 DDX47 DDX5 DDX50 DDX52 DDX54 DDX55 DDX56 DEGS1 DENND4C DENND5B DENND6A DEPDC7 DERL1 DGKE DHCR24 DHCR7 DHFR DHRS7 DHRS7B DHX15 DHX29 DHX30 DHX34 DHX36 DHX37 DHX40 DHX57 DHX9 DIAPH1 DIAPH2 DIAPH3 DIMT1 DIS3 DLAT DLD DMXL1 DMXL2 DNAAF5 DNAJA1 DNAJA2 DNAJA3 DNAJC1 DNAJC10 DNAJC11 DNAJC13 DNAJC16 DNAJC7 DNM1L DNM2 DNM3 DOCK11 DOCK6 DOCK7 DOP1B DPCD DPM1 DPYSL2 DPYSL3 DRG1 DRG2 DROSHA DSC1 DSC2 DSC3 DSG1 DSG2 DSP DST DSTN DTYMK DUSP11 DUSP9 DVL2 DVL3 DYNC1H1 DYNC1LI1 DYNC1LI2 DYNC2H1 DYNLL1 DYNLL2 DYNLT1 EARS2 ECD ECE1 ECHDC1 ECI2 ECPAS EDC3 EDC4 EEF1A2 EEF1G EEF2 EEFSEC EFTUD2 EGLN1 EHBP1 EHD1 EHD4 EI24 EIF2AK2 EIF2AK3 EIF2B1 EIF2B2 EIF2B3 EIF2B4 EIF2B5 EIF2D EIF2S1 EIF2S2 EIF2S3 EIF3A EIF3B EIF3C EIF3D EIF3E EIF3F EIF3G EIF3I EIF3L EIF3M EIF4A1 EIF4A3 EIF4B EIF4E EIF4E2 EIF4G1 EIF4G2 EIF4G3 EIF5 EIF5A EIF5B ELAVL1 ELMO2 ELOB ELP1 EMC1 EMC2 EMC3 EMC7 EMC8 EMD EMILIN3 ENO1 EPB41 EPB41L2 EPN2 EPPK1 EPRS1 EPS15 EPS15L1 ERAL1 ERCC2 ERCC6L ERLIN1 ERLIN2 ESYT1 ESYT2 ETF1 ETFA EXOC2 EXOC3 EXOC4 EXOC6 EXOSC10 EZR FADS1 FADS2 FAF2 FAM114A2 FAM117B FAM120A FAM135A FANCI FAR1 FARSA FARSB FASN FASTKD2 FASTKD4 FASTKD5 FAT1 FBL FBXO22 FBXO7 FDPS FDXR FEN1 FER FERMT2 FH FHL1 FHL2 FKBP15 FKBP4 FKBP7 FKBP8 FLAD1 FLII FLNA FLNB FLNC FLOT1 FLOT2 FMC1 FMR1 FNDC3A FOCAD FSCN1 FTSJ3 FUBP3 FUCA2 FXR1 FXR2 G3BP1 G3BP2 G6PD GAK GALK1 GANAB GAPDH GAPVD1 GART GBF1 GCAT GCC1 GCC2 GCDH GCLM GCN1 GEMIN2 GEMIN4 GEMIN5 GEMIN8 GEN1 GFM1 GFPT1 GFPT2 GGA1 GGA2 GGA3 GGCX GIGYF2 GJA1 GK GLG1 GLMN GLO1 GLS GLUD1 GLUL GMDS GMPPA GMPS GNA13 GNAS GNB2 GNE GNL1 GNL2 GNL3 GNL3L GOLGA2 GOLGA3 GOLGA4 GOLGA5 GOLGB1 GOPC GORAB GORASP2 GOSR1 GOSR2 GPAT3 GPAT4 GPATCH1 GPATCH4 GPHRB GPR180 GPR50 GPRASP1 GPRASP2 GPSM1 GRAMD1A GRB2 GRK2 GRWD1 GSK3A GSK3B GSN GSPT1 GSTK1 GTF2H2C GTF2I GTF3C1 GTF3C2 GTF3C3 GTF3C4 GTF3C5 GTPBP1 GTPBP4 GTPBP6 GTPBP8 GUF1 GYG1 H1-3 H2AC18 H2BC15 H2BC3 H3-3A H3C15 H4C1 HACD3 HACL2 HADHA HADHB HAT1 HAUS3 HAUS6 HAX1 HBB HBS1L HCFC1 HDAC1 HDAC2 HDHD5 HDLBP HEATR1 HEATR3 HEATR5A HELLS HGS HIGD1A HIP1R HK1 HK2 HLA-A HLA-C HLCS HLTF HMGCR HMMR HMOX2 HNRNPA0 HNRNPA1 HNRNPA2B1 HNRNPA3 HNRNPC HNRNPD HNRNPF HNRNPH1 HNRNPH2 HNRNPH3 HNRNPK HNRNPL HNRNPLL HNRNPM HNRNPR HNRNPU HOMER1 HOOK1 HOOK2 HOOK3 HP1BP3 HPF1 HPRT1 HPS5 HS1BP3 HSD17B10 HSD17B11 HSD17B12 HSD17B4 HSDL1 HSDL2 HSP90AA1 HSP90AB1 HSP90B1 HSPA12A HSPA1B HSPA5 HSPA6 HSPA8 HSPA9 HSPB1 HSPD1 HSPH1 HTT HUS1 HUWE1 HYOU1 IARS1 IARS2 IDH2 IDH3B IDH3G IDI1 IFI16 IFIT5 IFNGR1 IFT172 IGBP1 IGF2BP1 IGF2BP2 IGF2BP3 IGF2R IGHMBP2 IGSF3 IKBKB IKBKG ILF2 ILK ILKAP IMMT IMPDH2 INA INF2 INPP5B INTS7 IP6K1 IPO11 IPO4 IPO5 IPO7 IPO8 IPO9 IQCJ-SCHIP1 IQGAP1 IQGAP3 IRAK1 IRS4 ITCH ITGB1 ITM2B ITM2C ITPA ITPR1 ITPR2 ITPR3 ITSN1 ITSN2 JMY JPH1 JPT1 JPT2 JUP KANK1 KATNA1 KCTD10 KCTD13 KDELR1 KEAP1 KHSRP KIAA0319L KIAA1671 KIDINS220 KIF11 KIF14 KIF15 KIF16B KIF22 KIF23 KIF2A KIF4A KIF5B KIFBP KLHL13 KNL1 KPNA1 KPNA2 KPNA6 KPNB1 KPRP KRT1 KRT10 KRT14 KRT16 KRT17 KRT18 KRT2 KRT4 KRT5 KRT6B KRT77 KRT8 KRT9 KTN1 LAMTOR1 LARP1 LARP4 LARP4B LARS1 LARS2 LAS1L LASP1 LATS1 LBR LCK LCLAT1 LDHA LDHB LEMD3 LIG3 LIMD1 LMAN1 LMF2 LMNA LMNB1 LMNB2 LNPK LONP1 LPCAT1 LRATD2 LRBA LRCH2 LRIG2 LRIG3 LRP1 LRP5 LRP6 LRPPRC LRRC40 LRRC59 LSG1 LSM12 LTAP1 LTN1 LTV1 LUC7L3 LYPLA2 LZIC MACF1 MACO1 MAD2L1 MADD MAGED1 MAGED2 MAGT1 MAIP1 MAP1A MAP1B MAP2K1 MAP2K2 MAP2K3 MAP2K4 MAP2K7 MAP3K7 MAP4 MAP4K4 MAP7D3 MAPK14 MAPKAPK2 MAPRE1 MAPRE2 MARCKS MARCKSL1 MARK2 MASTL MAT2A MATR3 MB21D2 MBOAT7 MBTPS1 MCAM MCCC1 MCCC2 MCM2 MCM3 MCM3AP MCM4 MCM5 MCM6 MCM7 MCMBP MCU MDN1 MED23 MED24 MELK MFN2 MIA3 MIB1 MICAL2 MICAL3 MICOS13 MID1 MIF MINK1 MIS18A MKI67 MKS1 MLF2 MMS19 MOB1B MOCS3 MON2 MOSPD2 MPP1 MPRIP MPST MRE11 MRI1 MRPL10 MRPL13 MRPL14 MRPL15 MRPL16 MRPL23 MRPL24 MRPL37 MRPL38 MRPL47 MRPS11 MRPS12 MRPS15 MRPS16 MRPS2 MRPS22 MRPS27 MRPS34 MRPS5 MRPS9 MRTO4 MSH2 MSH3 MSH6 MSI1 MSTO1 MT-CO2 MTA3 MTDH MTFP1 MTG1 MTHFD1 MTHFD1L MTMR1 MTOR MTPAP MTR MTREX MTX1 MXRA8 MYBBP1A MYCBP2 MYH10 MYH9 MYL12A MYL6 MYL6B MYO19 MYO1B MYO1C MYO1D MYO1E MYO1F MYO5A MYO6 N4BP1 N4BP2 NAA10 NAA15 NAA40 NAE1 NAMPT NAP1L1 NAP1L4 NARS2 NAT10 NBAS NBEAL1 NBR1 NCAPD2 NCAPD3 NCAPG NCAPG2 NCAPH NCK1 NCLN NCOA4 NCOA7 NDC1 NDFIP1 NDRG1 NDRG3 NDUFA10 NDUFA13 NDUFA6 NDUFA9 NDUFB4 NDUFS1 NDUFS2 NDUFS3 NDUFS7 NDUFV1 NECTIN2 NEDD4L NEFH NEFL NEFM NEK1 NEK7 NEK9 NEMP1 NEO1 NETO2 NGLY1 NIPBL NKAP NKRF NMD3 NMT1 NNT NOA1 NOC2L NOC3L NOL11 NOL6 NOL9 NOM1 NONO NOP2 NOP56 NOP58 NOSIP NOTCH1 NOTCH2 NOTCH3 NPC1 NPEPPS NPM1 NR2F1 NR3C1 NRBF2 NSDHL NSF NSUN2 NSUN4 NT5DC2 NTPCR NUB1 NUBP2 NUCLEOLIN NUDC NUDT11 NUDT4 NUDT5 NUMA1 NUMB NUP107 NUP133 NUP153 NUP155 NUP160 NUP188 NUP205 NUP214 NUP35 NUP42 NUP50 NUP54 NUP62 NUP85 NUP88 NUP93 NUP98 NUS1 NXF1 OAT OBI1 OCRL OGA OPA1 ORC3 ORC4 ORC5 OSBP OSBPL11 OSBPL3 OSBPL6 OSBPL8 OSBPL9 OSGEP OTUB1 OXA1L OXR1 OXSR1 P4HB PABPC1 PABPC4 PAICS PAK2 PAK4 PALD1 PANK4 PAPOLG PARD3 PARK7 PARP1 PARP2 PATL1 PAXIP1 PC PCBP1 PCBP2 PCCA PCCB PCDH10 PCDH7 PCDH9 PCID2 PCK2 PCNA PCNT PDAP1 PDCD11 PDCD5 PDCD6 PDCD6IP PDE3B PDHA1 PDHB PDIA6 PDLIM1 PDLIM5 PDLIM7 PDPK1 PDS5A PDS5B PDXDC1 PDZD8 PELO PES1 PEX1 PEX5 PFAS PFDN2 PFKL PFKM PFKP PFN1 PGAM2 PGAM5 PGD PGM3 PGRMC1 PHAF1 PHB1 PHB2 PHF6 PHGDH PHKA1 PI4KA PI4KB PICALM PIGA PIGK PIGT PIGU PIH1D1 PIK3C2A PIK3C3 PIK3R4 PIKFYVE PKM PKMYT1 PKN1 PKN2 PKP2 PLAA PLEC PLEKHA5 PLEKHA8 PLK1 PLOD1 PLPP6 PLXNA1 PLXNB2 PMS1 PMVK PNO1 POLA1 POLD1 POLD2 POLD3 POLDIP2 POLE POLR1B POLR1C POLR2A POLR2B POLR2H POLR2L POLR3E POLRMT POM121 POM121C POR PPAN-P2RY11 PPFIA1 PPIA PPM1F PPM1G PPME1 PPP1CB PPP1CC PPP1R12A PPP1R15B PPP1R2B PPP2R1A PPP2R2A PPP2R5D PPP6C PPP6R3 PRAF2 PRDX1 PRDX2 PRDX3 PRDX6 PREB PRIM1 PRKAA1 PRKAA2 PRKAB1 PRKACA PRKAG1 PRKAR2A PRKAR2B PRKCD PRKD3 PRKDC PRKRA PRMT3 PRPF19 PRPF3 PRPF31 PRPF4 PRPF6 PRPF8 PRPS1 PRPS2 PRPSAP1 PRPSAP2 PRR5-ARHGAP8 PRRC1 PRRC2C PRUNE1 PSAT1 PSMA1 PSMA3 PSMA4 PSMA5 PSMB1 PSMC1 PSMC2 PSMC3 PSMC4 PSMC5 PSMC6 PSMD12 PSMD13 PSMD14 PSMD2 PSMD3 PSMD4 PSMD6 PSMD7 PSMD8 PSME3 PSMG1 PSPC1 PTBP1 PTBP3 PTGES3 PTK2 PTPN1 PTPN11 PTPN12 PTPN2 PTPN23 PTPRF PUM1 PURA PUS1 PYCR1 PYCR2 PYCR3 PYGB PYGL QNG1 QRICH1 QTRT2 RAB10 RAB11B RAB11FIP2 RAB11FIP5 RAB13 RAB14 RAB18 RAB1A RAB1B RAB21 RAB28 RAB29 RAB32 RAB3C RAB3GAP1 RAB3GAP2 RAB5A RAB5B RAB5C RAB6B RAB7A RAB8A RAB9A RABEP1 RABGAP1 RABGAP1L RABGEF1 RABL3 RABL6 RACK1 RAD50 RAE1 RAF1 RAI14 RAN RANBP1 RANBP2 RANBP6 RANGAP1 RAPGEF6 RARS1 RARS2 RBBP7 RBFOX1 RBM14 RBM15 RBM15B RBM25 RBM28 RBM39 RCC1 RCC2 RDH11 RDX REEP4 REEP5 REEP6 RELCH REPS1 RER1 RETSAT RFC1 RFC2 RFC3 RFC5 RGPD8 RHBDD3 RHEB RIC1 RIF1 RING1 RINT1 RIOK2 RIPK1 RNASEL RNF121 RNF2 RO60 ROCK2 RP9 RPA1 RPA2 RPAP3 RPL10 RPL10A RPL11 RPL12 RPL13 RPL13A RPL14 RPL15 RPL17 RPL18 RPL18A RPL19 RPL21 RPL22 RPL23 RPL23A RPL24 RPL26 RPL27 RPL27A RPL28 RPL3 RPL31 RPL32 RPL34 RPL35A RPL36A RPL36AL RPL38 RPL4 RPL5 RPL6 RPL7 RPL7A RPL7L1 RPL8 RPL9 RPLP0 RPLP2 RPN1 RPN2 RPP30 RPRD1B RPS10 RPS11 RPS12 RPS13 RPS14 RPS15A RPS16 RPS17 RPS18 RPS2 RPS20 RPS23 RPS24 RPS26 RPS27 RPS27A RPS28 RPS3 RPS3A RPS4X RPS5 RPS6 RPS6KA1 RPS6KA3 RPS6KB1 RPS7 RPS8 RPS9 RRBP1 RRM1 RRM2 RRP12 RSL1D1 RTCB RTN3 RTN4 RTRAF RUFY1 RUVBL1 RUVBL2 SACK1B SACK1D SACS SAMM50 SAR1A SAR1B SASS6 SAV1 SBDS SBF1 SBNO1 SBSN SCAMP1 SCAMP3 SCD SCFD1 SCFD2 SCML2 SCRIB SCYL1 SCYL2 SCYL3 SDHA SEC11A SEC13 SEC16A SEC22B SEC23A SEC23B SEC23IP SEC24A SEC24B SEC24C SEC31A SEC61A1 SEC61A2 SEC63 SEMA4C SENP1 SENP2 SENP3 SERBP1 SERPINB6 SERPINH1 SF1 SF3A3 SF3B1 SF3B3 SF3B5 SF3B6 SFPQ SFXN1 SFXN2 SFXN4 SGPL1 SH3GL1 SH3PXD2B SHC1 SHMT2 SHPRH SHTN1 SIRT2 SKA3 SKIC2 SKIC3 SKP2 SLC12A2 SLC12A4 SLC16A1 SLC1A5 SLC25A1 SLC25A10 SLC25A11 SLC25A12 SLC25A13 SLC25A19 SLC25A22 SLC25A3 SLC25A4 SLC25A5 SLC25A6 SLC27A4 SLC2A1 SLC30A5 SLC30A6 SLC35B2 SLC35E1 SLC39A14 SLC3A2 SLC4A2 SLC4A7 SLC6A15 SLITRK5 SLK SLMAP SMAP1 SMAP2 SMARCA1 SMARCA4 SMARCA5 SMARCAD1 SMARCC1 SMC1A SMC2 SMC3 SMC4 SMCR8 SMG7 SMN1 SMPD4 SNAP23 SNAP29 SNAP47 SNCA SND1 SNRNP200 SNRNP70 SNRPA1 SNRPB SNRPD1 SNRPD2 SNRPD3 SNTB2 SNX1 SNX17 SNX19 SNX2 SNX3 SNX6 SNX9 SOAT1 SON SPAG5 SPAG9 SPART SPATA2 SPCS2 SPCS3 SPDL1 SPNS1 SPTAN1 SPTLC1 SQSTM1 SRBD1 SREBF2 SREK1IP1 SRM SRP54 SRP68 SRP72 SRP9 SRPRA SRPRB SRRT SRSF3 SRSF5 SRSF6 SSR1 SSR3 SSR4 SSRP1 STAG2 STAM STAMBPL1 STARD3 STAT1 STAT3 STBD1 STEAP3 STEEP1 STIM1 STIM2 STING1 STK26 STK3 STK39 STK4 STMN1 STOM STOML2 STRAP STRIP1 STT3A STT3B STX18 STX5 STX6 STX8 STXBP2 STXBP3 SUCLA2 SUCLG1 SUCO SUGP2 SULT1A1 SUMO1 SUMO2 SUN1 SUN2 SURF4 SYAP1 SYNCRIP SYNE1 SYNE2 SYNE3 SYNJ2 SYNRG SYTL4 TAB1 TACC1 TACC2 TAGLN2 TAMM41 TANC1 TANK TAPT1 TARBP1 TARDBP TARS1 TARS2 TASOR TBC1D15 TBC1D22A TBC1D22B TBC1D23 TBC1D4 TBC1D8B TBC1D9B TBCE TBK1 TBL2 TBL3 TCAF1 TCP1 TDP2 TECR TELO2 TENM3 TES TEX10 TEX2 TEX264 TFB1M TFB2M TFCP2 TFRC THEM6 THOC2 THUMPD3 TIMM23 TIMM44 TIMM50 TIPRL TJP1 TJP2 TKT TLN1 TM9SF3 TMED10 TMED8 TMEM126A TMEM131 TMEM131L TMEM132A TMEM201 TMEM209 TMEM214 TMEM263 TMEM33 TMEM38B TMF1 TMOD3 TMPO TMT1A TMT1B TMTC3 TMX1 TNFAIP3 TNPO1 TNPO2 TNPO3 TNRC6A TNRC6B TOE1 TOMM22 TOMM40 TOP1 TOR1AIP1 TOR1AIP2 TP53 TPM3 TPR TPX2 TRABD TRAP1 TRAPPC8 TRIM25 TRIM26 TRIM27 TRIP11 TRIP12 TRIP13 TRIP4 TRIP6 TRMT10C TRMT1L TRMT2A TRMT5 TRMU TRPM7 TRRAP TSC1 TSC2 TSEN34 TSFM TSG101 TSPYL1 TSTD2 TTC1 TTC13 TTC17 TTC27 TTC28 TTF2 TTK TTLL12 TUBA1B TUBA1C TUBA4A TUBA8 TUBB TUBB2A TUBB2B TUBB3 TUBB4A TUBB4B TUBB6 TUBG1 TUBGCP2 TUBGCP3 TUFM TUT7 TWF2 TXN TYW1 TYW3 UBA1 UBAC2 UBAP1 UBAP2 UBAP2L UBE2D3 UBE2G2 UBE2I UBE2M UBE2N UBE2O UBE2S UBE3C UBE4A UBE4B UBL5 UBLCP1 UBR4 UBXN1 UBXN4 UBXN8 UCK2 UFL1 UGDH UMPS UNC13B UNC45A UNC5B UPF1 UPF2 UQCRC1 UQCRC2 UQCRFS1 URB1 URB2 USE1 USO1 USP10 USP14 USP15 USP24 USP32 USP33 USP5 USP7 USP9X UTP18 UTP20 UTP6 VAMP7 VANGL2 VAPA VAPB VARS1 VBP1 VCP VDAC1 VDAC2 VDAC3 VEZT VIM VIPAS39 VKORC1L1 VMA22 VPS13A VPS13B VPS13C VPS13D VPS16 VPS28 VPS33B VPS35 VPS37A VPS45 VPS4A VPS4B VPS52 VRK1 VRK2 WARS1 WASHC2A WASL WDR18 WDR3 WDR36 WDR41 WDR44 WDR45 WDR59 WDR6 WDR75 WDR77 WDR91 WIPI2 WNK1 WRNIP1 WWOX WWP2 XAB2 XIAP XPO1 XPO4 XPO5 XPO7 XPOT XPR1 XRCC5 XRCC6 XRN1 XRN2 YAP1 YARS1 YARS2 YES1 YIPF3 YIPF5 YKT6 YTHDC1 YTHDC2 YTHDF1 YTHDF2 YWHAB YWHAE YWHAG YWHAQ YWHAZ ZC3HAV1 ZCCHC17 ZDHHC17 ZFPL1 ZFYVE1 ZFYVE16 ZMYM3 ZMYM4 ZNF281 ZNF326 ZNF622 ZNG1A ZW10 ZYX ZZEF1
